Paper: PMC10340545
Source: Rummagene, which extracts columns of genes from supplementary tables. Genes are given as human symbols even where the study used another organism, and not in the table's order.

Column: fcvm-10-1200323.pdf-1-Target
Genes (6): FGFR4, IL6, NPPB, CCN2, FGF23, FN1
